Paper: PMC11250588
Source: Rummagene, which extracts columns of genes from supplementary tables. Genes are given as human symbols even where the study used another organism, and not in the table's order.

Column: Table_2.docx-0-Supplementary_Table_S2_A_total_of_47_published_signatures_were_retrieved_from_the_literatures_4
Genes (238): ACACA ACOT12 ACSL3 ACSL6 ADAM9 ADH1C ADH4 ADORA2B AKR1B15 ALG3 ANXA10 APEX1 APIP APLN ARPC1B ATIC ATR AURKA B3GAT3 B4GALNT1 B4GALT2 B4GALT3 BAK1 BIRC5 BRSK1 BSG BUB1B C16orf46 C1GALT1 C21orf58 CACYBP CAD CASP8 CBFA2T2 CCNB2 CCR3 CD40LG CD5L CDC45 CDCA8 CDK1 CDK4 CDO1 CDX2 CENPA CFHR3 CHGA CHMP4B CKMT1B CLEC1B CLEC3B COLEC12 CPSF2 CSN1S1 CSPG5 CTSA CTSC CXCL2 CYB5R3 CYP19A1 CYP2C9 DAB2 DHX9 DNAJC5 DPAGT1 DPM1 DTL DTYMK E2F2 EGF EGLN3 EHD1 ELOVL3 ENO1 ENTPD2 EPO EPS8L3 ESR1 ETF1 EZH2 FABP6 G6PD GAL GAPDH GAST GCLM GINS1 GINS2 GLP1R GNPDA1 GOT2 GSDMC GSDME GSR GULP1 HACE1 HDAC1 HEXB HJURP HLA-A HMGCS2 HMMR HMOX1 HPN HSPB3 HSPD1 IFT56 IL17B IL1RN IL2RG IL33 ITGA5 ITM2A KIF20A KIF23 KPNA2 LAMC1 LCAT LDHA LGALS3 LPA LPCAT1 LTB MAD2L1 MAP2K2 MAP3K7 MAPK9 MAPT MCC MCM4 ME1 MEP1A METTL3 MMP1 MT3 MTMR2 NDRG1 NEIL3 NLRC4 NLRP6 NOD2 NR0B1 NRAS NUF2 OIP5 P2RX4 PABPC4 PAQR4 PCK2 PDCD6 PDSS1 PDXK PER1 PLA2G1B PLCG1 PLK1 PLK4 PLN PLOD2 PLPP2 PNP POMGNT1 POMT2 PON1 PRIM1 PRKAA2 PSMD2 PTPN7 PTPRT PTTG1 PZP RAC1 RACGAP1 RAET1E RBP2 RHEB RIPK2 RNF24 RNFT1 ROS1 RPN1 RRM1 RRM2 S100A8 S100A9 SACK1D SAT1 SCAF11 SEMA3F SEPHS1 SERPINE1 SFPQ SGO1 SHARPIN SIRT6 SKAP2 SLC1A4 SLC1A5 SLC25A28 SLC27A5 SLC2A1 SLC7A1 SLC7A11 SMPD4 SPDL1 SPEN SPINK5 SPP1 SQSTM1 SRL SST ST6GALNAC4 STAG3 STMN1 STT3A TAF3 TBC1D10C TCOF1 TICRR TKT TMIGD2 TMSB10 TNFRSF11A TNFRSF11B TNFRSF18 TNFRSF4 TNFSF4 TREM2 TRIM28 TTC39B TXNRD1 UCK2 UGT1A8 VIRMA YTHDF1 YTHDF2 ZC3H13 ZWINT
